Paper: PMC10590983
Source: Rummagene, which extracts columns of genes from supplementary tables. Genes are given as human symbols even where the study used another organism, and not in the table's order.

Column: main.nxml--Unnamed_2
Caption: The biomarkers distinguishing Severe from Fatal patients are detailed in **Table 4**  Protein biomarkers that distinguish Severe (Class 2) from Fatal (Class 3) patientsBiomarkerS100A9S100A8S100A4IGLV3-27CFPCRPCETPST1FT1FT4COLEC10
Genes (9): AKTIP CETP CFP COLEC10 CRP S100A4 S100A8 S100A9 SDCBP

Column: main.nxml--DCLDL
Genes (7): CAVIN2 CCDC158 CRP FERMT3 LILRA2 MCAM S100A9
